Paper: PMC7086694
Source: Rummagene, which extracts columns of genes from supplementary tables. Genes are given as human symbols even where the study used another organism, and not in the table's order.

Column: 10875_2006_Article_9046.nxml--Unnamed_0
Caption: With Oligo(dT) as primer, the reverse transcription was performed using SuperScriptTM First-Strand Synthesis System (**I**)  The Sequences of Primers of Selected Genes for RT-PCRGene16s rRNAND1COX1ZNF331FOSIFRD1DNAJB1IL1BFTH1PRDX1BCL11BHBBSARS-CoV MGAPDHACTIN
Genes (12): BCL11B, DNAJB1, FOS, FTH1, GAPDH, HBB, IFRD1, IL1B, MT-CO1, MT-ND1, PRDX1, ZNF331
